Paper: PMC1829479
Source: Rummagene, which extracts columns of genes from supplementary tables. Genes are given as human symbols even where the study used another organism, and not in the table's order.

Column: pcbi.0030055.st002.doc-0-Enzyme_Name
Caption: LTB4 and its ω-oxidation products (ω-LTB4) to experimental data [22] (Figure 2 and Tables S1–**S2**)  The Km and Kcat of Enzymes Used in the Model(34 KB DOC)  Click here for additional data file
Genes (6): CYP4F3, GPX4, LTA4H, PTGES, PTGS2, TBXAS1
